Paper: PMC8578607
Gene lists read by software from the paper's tables and supplementary files (Rummagene). Names were converted to human gene symbols, whatever the organism studied; row order is not kept.

Column: 41598_2021_Article_1203.nxml--mRNA
Caption: targeted mRNAs of miRNAs. A total of 17,301 miRNA–mRNA relationship pairs were obtained, and **5**  Interaction versus between miRNA–mRNAACSL4IQGAP2LOC102179433MRC1P2RY13PLXDC2SPATS2LTMSB4X
Genes (7): IQGAP2, ACSL4, MRC1, P2RY13, TMSB4X, SPATS2L, PLXDC2
